Paper: PMC6663662
Source: Rummagene, which extracts columns of genes from supplementary tables. Genes are given as human symbols even where the study used another organism, and not in the table's order.

Column: NIHMS1512784-supplement-Sup_Table_1.xlsx-Primary_screen_results-gene_name
Genes (620): AAK1 ABL1 ABL2 ACVR1 ACVR1B ACVR1C ACVR2A ACVR2B ACVRL1 ADCK1 ADCK2 ADCK5 ADK ADPGK AGK AK1 AK3 AK5 AK7 AKT1 AKT2 AKT3 ALDH18A1 ALK ALPK1 ALPK2 ALPK3 AMHR2 ANKK1 ARAF ATM ATR AURKA AURKB AURKC AXL BCKDK BCR BLK BMP2K BMPR1A BMPR1B BMPR2 BMX BRAF BRD2 BRD3 BRD4 BRDT BRSK1 BRSK2 BTK BUB1 BUB1B CALM1 CALM2 CALM3 CAMK1 CAMK1D CAMK1G CAMK2A CAMK2B CAMK2D CAMK2G CAMK4 CAMKK1 CAMKK2 CAMKV CASK CCL2 CDC42BPA CDC42BPB CDC42BPG CDC7 CDK10 CDK11B CDK12 CDK13 CDK14 CDK15 CDK16 CDK17 CDK18 CDK19 CDK2 CDK20 CDK3 CDK4 CDK5 CDK6 CDK7 CDK8 CDK9 CDKL1 CDKL2 CDKL3 CDKL4 CDKL5 CERK CERT1 CHEK1 CHEK2 CHKA CHUK CILK1 CIT CKM CKMT1B CKMT2 CLK1 CLK2 CLK3 CLK4 CMPK1 COASY COQ8A COQ8B CRKL CSF1R CSK CSNK1A1 CSNK1A1L CSNK1D CSNK1E CSNK1G1 CSNK1G2 CSNK1G3 CSNK2A1 CSNK2A2 DAPK1 DAPK2 DAPK3 DCLK1 DCLK2 DCLK3 DDR1 DDR2 DGKA DGKB DGKD DGKE DGKG DGKH DGKI DGKQ DGKZ DGUOK DLG1 DLG2 DLG3 DLG4 DMPK DSTYK DTYMK DYRK1A DYRK1B DYRK2 DYRK3 DYRK4 EEF2K EGFR EIF2AK1 EIF2AK2 EIF2AK3 EIF2AK4 EPHA1 EPHA10 EPHA2 EPHA3 EPHA4 EPHA5 EPHA7 EPHA8 EPHB1 EPHB2 EPHB3 EPHB4 EPHB6 ERBB2 ERBB3 ERBB4 ERN1 ERN2 ETNK1 ETNK2 EXOSC10 FCSK FER FES FGFR2 FGFR3 FGFR4 FGFRL1 FGR FLT1 FLT3 FLT4 FN3K FRK FXN FYN GAK GALK2 GCK GK2 GNE GRK1 GRK2 GRK3 GRK4 GRK5 GRK6 GRK7 GSK3A GSK3B GUCY2C GUCY2D GUCY2F HASPIN HCK HIPK1 HIPK2 HIPK3 HIPK4 HK1 HK2 HK3 HSPB8 HUNK IGF1R IGF2R IKBKB IKBKE ILK INSR INSRR IP6K1 IP6K3 IPMK IRAK1 IRAK2 IRAK3 IRAK4 ITK ITPK1 ITPKA ITPKB ITPKC JAK1 JAK2 JAK3 KDR KHK KIT KSR1 KSR2 LATS1 LATS2 LCK LIMK1 LIMK2 LMTK1 LMTK2 LMTK3 LRRK1 LRRK2 LTK LYN MAGI1 MAGI3 MAK MAP2K1 MAP2K2 MAP2K3 MAP2K4 MAP2K5 MAP2K6 MAP2K7 MAP3K1 MAP3K10 MAP3K11 MAP3K12 MAP3K13 MAP3K14 MAP3K15 MAP3K19 MAP3K2 MAP3K20 MAP3K3 MAP3K4 MAP3K5 MAP3K6 MAP3K7 MAP3K8 MAP3K9 MAP4K1 MAP4K2 MAP4K3 MAP4K4 MAP4K5 MAPK1 MAPK10 MAPK11 MAPK12 MAPK13 MAPK14 MAPK3 MAPK4 MAPK6 MAPK7 MAPK8 MAPK9 MAPKAPK2 MAPKAPK3 MAPKAPK5 MARK1 MARK2 MARK3 MARK4 MAST1 MAST2 MAST3 MAST4 MASTL MATK MELK MERTK MET MINK1 MKNK1 MKNK2 MLKL MOS MPP1 MPP2 MPP3 MST1R MTOR MUSK MVK MYLK MYLK2 MYO3A MYO3B NADK NAGK NAGS NEK1 NEK10 NEK11 NEK2 NEK3 NEK4 NEK5 NEK6 NEK7 NEK8 NEK9 NLK NME2 NME5 NME6 NME7 NPR1 NPR2 NRBP1 NRBP2 NRK NTRK1 NTRK2 NTRK3 NUAK1 NUAK2 OXSR1 PAK1 PAK2 PAK3 PAK4 PAK5 PAK6 PANK1 PANK2 PANK3 PANK4 PASK PBK PDGFRA PDGFRB PDGFRL PDIK1L PDK1 PDK2 PDK3 PDK4 PDPK1 PDXK PEAK1 PFKFB1 PFKFB2 PFKFB3 PFKFB4 PFKL PFKM PFKP PGK1 PGK2 PHKA1 PHKA2 PHKB PHKG1 PHKG2 PI4K2A PI4K2B PI4KA PI4KB PIK3C2A PIK3C2B PIK3C2G PIK3C3 PIK3CA PIK3CB PIK3CD PIK3CG PIK3R4 PIKFYVE PIM1 PIM2 PIM3 PINK1 PIP4K2A PIP4K2B PIP4K2C PIP5K1B PIP5K1C PIP5KL1 PKLR PKM PKMYT1 PKN1 PKN2 PKN3 PLK1 PLK2 PLK3 PLK4 PMVK PRAG1 PRKAA1 PRKAA2 PRKACA PRKACB PRKACG PRKCA PRKCB PRKCD PRKCE PRKCG PRKCH PRKCI PRKCQ PRKCZ PRKD1 PRKD2 PRKD3 PRKDC PRKG1 PRKG2 PRKX PRP4K PRPS1 PRPS2 PSKH1 PSKH2 PTK2 PTK2B PTK6 PTK7 PXK RAF1 RBKS RET RFK RIOK1 RIOK2 RIOK3 RIPK1 RIPK2 RIPK3 RIPK4 RNASEL ROCK1 ROCK2 ROR1 ROR2 ROS1 RPS6KA1 RPS6KA2 RPS6KA3 RPS6KA4 RPS6KA5 RPS6KA6 RPS6KB1 RPS6KB2 RPS6KC1 RPS6KL1 RYK SBK1 SCYL1 SCYL2 SCYL3 SEPHS2 SGK1 SGK2 SGK3 SIK2 SKAP1 SKAP2 SLK SMG1 SNRK SPEG SPHK1 SPHK2 SRC SRMS SRPK1 SRPK2 SRPK3 STK10 STK11 STK16 STK17A STK17B STK24 STK25 STK26 STK3 STK31 STK32A STK32B STK32C STK33 STK35 STK36 STK38 STK38L STK39 STK4 STK40 STKLD1 STRADA STRADB STYK1 SYK TAF1 TAOK1 TAOK2 TAOK3 TBK1 TEC TEK TESK1 TESK2 TEX14 TGFBR1 TGFBR2 TIE1 TJP2 TK2 TLK1 TLK2 TNIK TNK1 TNK2 TNNI3K TP53RK TPK1 TRIB1 TRIB2 TRIB3 TRIM27 TRIM28 TRIM33 TRIO TRPM6 TRPM7 TRRAP TSSK2 TSSK3 TSSK4 TSSK6 TTBK1 TTBK2 TTK TTN TWF1 TWF2 TXK TYK2 TYRO3 UCK1 UCK2 UCKL1 UHMK1 ULK1 ULK2 ULK3 ULK4 VRK1 VRK2 VRK3 WEE1 WHR1 WNK1 WNK2 WNK3 WNK4 XYLB YES1 ZAP70

Column: NIHMS1512784-supplement-Sup_Table_1.xlsx-Primary_screen_up_hits-gene_name
Genes (133): ACVR1C ACVR2A ACVRL1 ADCK1 AK1 AK5 AMHR2 AURKC BMPR1A BMPR1B BMPR2 BRD3 CALM2 CAMK1 CAMK1D CAMK2G CDK11B CDK15 CDK16 CDK3 CDK5 CDK9 CDKL4 CDKL5 CKM CLK1 CMPK1 COQ8A CRKL CSNK1A1 CSNK2A1 CSNK2A2 DGKA DGKB DGKD DGKG DGKH DGKQ DGKZ DLG1 DLG4 DTYMK DYRK1A EEF2K EIF2AK3 EPHA10 EPHA3 EPHA8 ERBB4 FCSK FER FGFRL1 GK2 GNE GSK3A HK2 HK3 IGF1R ILK IPMK IRAK1 ITPK1 KIT LATS1 LCK LIMK2 LMTK1 LMTK3 LTK MAP2K1 MAP2K3 MAP2K4 MAP3K12 MAP3K14 MAP3K2 MAP3K4 MAP3K7 MAP3K9 MAP4K2 MAP4K5 MAPK1 MAPK10 MAPK3 MAPKAPK5 MERTK MINK1 MPP2 MPP3 NADK NME2 NPR2 PAK1 PAK2 PDGFRL PFKFB1 PFKM PFKP PGK1 PHKA1 PIK3CB PIM1 PIP4K2A PIP5K1B PKN2 PKN3 PMVK PRKACA PTK7 RAF1 RBKS RFK RIPK3 RPS6KA3 SCYL3 SEPHS2 SGK1 SKAP2 SMG1 SPHK2 SRPK2 STK17A STK24 STK25 STK26 STK31 STK32A STK39 TRIB2 UCK1 UCK2 ULK1 ULK2 ULK4

Column: NIHMS1512784-supplement-Sup_Table_1.xlsx-Primary_screen_down_hits-gene_name
Genes (71): ABL1 ACVR1B AKT2 ATM AURKA AXL BMX BRD4 BUB1 BUB1B CAMKV CDC42BPA CDK12 CDK7 CDKL1 CIT CSF1R CSNK1D DSTYK EIF2AK1 FYN GRK2 GUCY2C HSPB8 INSRR KSR2 LATS2 LRRK1 MAP4K4 MAPK12 MAPK8 MARK2 MARK3 MAST3 MKNK2 MUSK MYO3A NEK1 NEK2 NEK5 PDGFRB PDIK1L PDK2 PDPK1 PHKG2 PLK1 PRPS2 PSKH1 RIOK1 RIPK2 ROR1 RPS6KB1 SIK2 STK11 STK17B STK32B STK40 TAF1 TAOK1 TAOK3 TEC TGFBR1 TJP2 TLK2 TRIM33 TRIO TTBK1 TTN WEE1 WHR1 YES1

Column: NIHMS1512784-supplement-Sup_Table_1.xlsx-Secondary_screen_up_hits-gene_name
Genes (21): AK1 BMPR2 CDK3 CSNK2A1 CSNK2A2 EEF2K FGFRL1 IGF1R KIT LCK MAP2K1 MAP3K12 MAPK1 MAPK3 PFKM PIP5K1B PRKACA RAF1 RPS6KA3 UCK1 UCK2

Column: NIHMS1512784-supplement-Sup_Table_1.xlsx-Secondary_screen_down_hits-gene_name
Genes (16): AKT2 BRD4 CAMKV CSF1R EPHB3 GUCY2C MARK2 MYO3A PDK2 PSKH1 SIK2 TAF1 TRIO TYRO3 WHR1 YES1
